Paper: PMC13646917
Source: Rummagene, which extracts columns of genes from supplementary tables. Genes are given as human symbols even where the study used another organism, and not in the table's order.

Column: mic-13-340-s01.pdf-7-Unnamed_0
Genes (5): C2, C3, C4A, C5, C6
